Paper: PMC11762759
Source: Rummagene, which extracts columns of genes from supplementary tables. Genes are given as human symbols even where the study used another organism, and not in the table's order.

Column: biomolecules-15-00035.nxml-Table_3-Target_Gene
Genes (9): CARD10, CD274, EGFR, FOXM1, NOTCH3, PTK2, RPN2, SMARCC1, TM4SF1
